Paper: PMC10074723
Source: Rummagene, which extracts columns of genes from supplementary tables. Genes are given as human symbols even where the study used another organism, and not in the table's order.

Column: nn3c02050_si_002.xlsx-Proteins-Gene
Genes (54): ACTA1 ACTB ACTBL2 ALB ANXA2 ARG1 AXDND1 CALML5 CASP14 CHRNA4 CYP7B1 DCD DSG1 DSP EEF1A1 FLAD1 FLG2 FLT1 GNAI1 HRNR HSP90AB1 HSPA2 INTS2 JUP KRT1 KRT10 KRT14 KRT16 KRT17 KRT2 KRT5 KRT6A KRT78 KRT80 KRT9 LCN1 LDHA LDHB LYZ MYH10 MYH11 MYL1 MYL12A NDUFAF7 NPM1 PHLDB2 PKP1 SLC20A2 TGM3 THUMPD2 TUBB UBA52 VIM WDR36
